Paper: PMC4462130
Gene lists read by software from the paper's tables and supplementary files (Rummagene). Names were converted to human gene symbols, whatever the organism studied; row order is not kept.

Column: v1.xml-Table_1-Gene
Genes (9): BCOR, FBXW7, FGFR4, HRAS, KRAS, NF1, NRAS, PIK3CA, TP53
